Source: Rummagene, which extracts columns of genes from supplementary tables. Genes are given as human symbols even where the study used another organism, and not in the table's order.

Genes (17): ACKR2, ARHGEF15, BAG6, C2, C3, C4A, C5, C6orf47, DIO2, DIO3, F2, F3, F5, GPANK1, MAB21L3, PLEKHM1, PRB3
Column: 12875_2018_873_MOESM4_ESM.docx-0-Additional_file_4_Distribution_of_each_item_of_JPCAT_1
Caption: Across all clinics, 18 physicians (5.1 ± 2.**4**)  Distribution of each item of JPCAT. Item descriptive statistics. (DOCX 15 kb)

Paper: PMC6264598
